Paper: PMC4907077
Source: Rummagene, which extracts columns of genes from supplementary tables. Genes are given as human symbols even where the study used another organism, and not in the table's order.

Column: 12864_2016_2752_MOESM10_ESM.xlsx-Planilha1-X
Genes (5): ARL6, CDH3, DOCK10, GNAQ, PKIG
